Paper: PMC6382273 (part 2 of 2)
Gene lists read by software from the paper's tables and supplementary files (Rummagene). Names were converted to human gene symbols, whatever the organism studied; row order is not kept.

Column: pone.0212449.s003.xlsx-Unique_DEGs_after_cutoff-AARS
Caption: more than one comparison, for a total of 1734 DEGs (Fig 1; Table 2; **S3 Table**)  Complete list of differentially expressed genes in each diet comparison.(XLSX)  Click here for additional data file
Genes (1036): ABCA6, ABCC10, ABCF2, ABHD18, ACADM, ACAP2, ACKR1, ACKR2, ACOT13, ACRBP, ACSL3, ACTA1, ACTA2, ACTN3, ACVR2B, ACYP2, ADAMTS20, ADAMTS6, ADCY1, ADD1, ADGRE5, ADPRM, AEBP2, AFG1L, AGAP3, AGO3, AHCY, AKAP9, AKR1B1, AKT1S1, ALG13, ALS2CL, AMIGO1, AMOTL1, ANGEL2, ANGPTL2, ANKRD12, ANKRD13B, ANKRD23, ANXA11, ANXA2, ANXA6, AP2M1, APBB3, ARAF, ARAP3, ARHGAP35, ARID4B, ARID5B, ARL14EP, ARL5A, ARRDC3, ART1, ASB12, ASB16, ASB5, ASPRV1, ATF3, ATL2, ATM, ATN1, ATOSA, ATP1A1, ATP1A2, ATP1B1, ATP1B4, ATP2A1, ATP5ME, ATP5MK, ATP6V0C, ATRX, ATXN10, AVIL, BABAM2, BAG3, BAG4, BAG6, BAZ2B, BBS5, BCAM, BCAR1, BCKDK, BCL2L13, BCLAF1, BDP1, BGN, BHLHE40, BORCS7, BTAF1, BTC, BTG2, C1S, C2CD5, CAB39, CACNA1S, CACNB1, CACNG1, CADM2, CALCRL, CAPN1, CAPN2, CAPNS1, CAPZB, CARM1, CARNS1, CASQ1, CASTOR2, CATSPER4, CAV2, CAVIN1, CAVIN2, CAVIN4, CCAR1, CCDC117, CCDC186, CCDC61, CCDC66, CCDC81, CCDC82, CCDC88A, CCNL2, CCNT2, CCPG1, CD151, CD2AP, CD44, CD74, CD83, CD9, CDAN1, CDC14A, CDC37, CDC37L1, CDC40, CDC50A, CDH13, CDIP1, CDK3, CDKN1A, CDKN2AIP, CENPB, CEP135, CEP250, CEP290, CEP83, CEP85L, CEP97, CETN3, CFL1, CHAC1, CHD4, CHMP5, CHP1, CHRNB1, CIAO3, CIC, CIRBP, CLCC1, CLIP1, CLK1, CLK4, CLPTM1, CLU, CNN1, CNOT6L, CNTFR, CNTLN, COASY, COBL, COL1A1, COL1A2, COL5A1, COL6A2, COMMD10, COMMD6, COMMD8, COMT, COPS9, COQ3, COX10, COX17, COX6C, COX7A1, COX7C, CPEB4, CPT1B, CRAT, CREBZF, CRYAB, CSNK2B, CSRNP1, CTDSP1, CTIF, CTNNA1, CTSB, CTSD, CTTNBP2, CUL5, CXCL2, CXXC5, CYB5R1, DAB2IP, DCTN1, DCTN4, DCUN1D1, DDIT4L, DDX17, DDX23, DDX5, DECR2, DEDD, DEK, DENND2B, DGKE, DGKH, DGKZ, DHCR24, DHRS7C, DHX32, DIP2A, DLD, DMPK, DMTF1, DMXL1, DNAJA4, DNAJB1, DNAJC19, DNAL1, DNM1L, DNM2, DOT1L, DPM1, DPY19L4, DPYSL3, DUSP1, DUSP11, DUSP19, DYM, DYNC2I1, DYRK1B, DYSF, DZIP3, E2F4, EBF3, ECM1, EEA1, EEF1A2, EEF2, EFCAB7, EFCAB8, EFL1, EGFR, EGLN3, EHD1, EHD2, EHD4, EIF1AX, EIF2B2, EIF4B, EMC2, EMD, EMP1, EMP2, EMP3, ENG, ENO1, EPB41L5, EPC2, EPN1, EPN2, ERBB4, ERBIN, ERGIC3, ESCO1, ESF1, ETAA1, ETNK1, ETS2, EVI5L, EXOC3L1, EXOC5, FAM13B, FAM185A, FAM193B, FAM217B, FAM53B, FAM78A, FANCG, FBP2, FBXL20, FBXO11, FBXO31, FBXO32, FEM1A, FGFR1OP2, FHIP2A, FILIP1L, FKBP10, FKBP3, FKBP4, FKBP5, FLNA, FLNB, FLOT2, FMO2, FMR1, FNBP4, FOLR1, FOSB, FOSL1, FOSL2, FOXK2, FOXO6, FRS2, FRYL, GANC, GAPDH, GATAD2A, GBA2, GCLM, GDI2, GET3, GFPT2, GGA1, GIGYF1, GIN1, GNAI2, GNB2, GNG10, GNG11, GOLGA4, GOLGB1, GORAB, GORASP2, GOSR1, GPATCH8, GPI, GPN3, GPR157, GPRC5A, GPRC5B, GPRC5C, GREB1L, GRN, GTF2H3, GUCY1A2, GUF1, GYS1, HAUS6, HCFC2, HCN2, HDLBP, HERC4, HHIPL2, HIGD1A, HK1, HMGA1, HMOX1, HNRNPDL, HNRNPH1, HOMER3, HOOK3, HOXA5, HOXA6, HOXC10, HP1BP3, HPGD, HR, HSF1, HSP90AA1, HSP90AB1, HSPA5, HSPA6, HSPA8, HSPB1, HSPB6, HTRA1, HUWE1, HYCC1, HYCC2, ICAM1, IER5, IFT74, IGF2, IKZF2, IL18BP, IL6ST, INO80D, IP6K3, IPO4, IPO9, ITGA5, ITGAV, ITGB8, ITIH4, ITSN2, JAK1, JPH2, JUND, KBTBD3, KBTBD8, KCNJ11, KCNJ12, KCTD2, KDELR1, KDM7A, KHDC4, KIAA0408, KIAA1671, KIAA2013, KIF20B, KIF3A, KIF5B, KLF10, KLHL11, KLHL17, KLHL21, KLHL24, KLHL28, KMT2A, KMT5B, KRR1, KTN1, KY, LACTB, LAMB1, LAPTM5, LARGE1, LARP7, LASP1, LATS1, LDHA, LENG8, LGALSL, LGMN, LIMK1, LIMS1, LIMS2, LIN7C, LINGO1, LMBRD2, LMNA, LMOD2, LNX1, LPL, LRCH3, LRIG2, LRIG3, LRP6, LRRC2, LRRC20, LRRCC1, LRRFIP2, LSG1, LSM5, LTA4H, LTBR, LUC7L, LUC7L3, LVRN, LYRM2, MAFF, MAN2B1, MAN2C1, MAP10, MAP2K2, MAP3K2, MAP7D1, MAP7D3, MAPK3, MARCHF7, MARK4, MAX, MAZ, MBNL1, MCF2L, MDM4, MED13, MED23, MEF2D, MFGE8, MIB1, MICALL1, MICU1, MIDN, MIF4GD, MINDY2, MIS18BP1, MLEC, MMP11, MMP2, MN1, MOB1B, MOCS2, MON1A, MPHOSPH10, MPP1, MRPL33, MRPL37, MSANTD2, MSI2, MSN, MTMR9, MTOR, MTR, MUSK, MVP, MYADM, MYBBP1A, MYC, MYEF2, MYH14, MYH7B, MYH9, MYLK2, MYNN, MYO18B, MYO1C, MYOM1, MYOM2, MYSM1, NAA60, NACC1, NAPB, NAPEPLD, NBAS, NBEAL1, NCAPD2, NCOR2, NDST1, NDUFA5, NDUFB1, NDUFB3, NDUFB5, NDUFC1, NEDD4, NEMP2, NEO1, NES, NEURL1, NEXN, NFATC1, NFIC, NFIL3, NFIX, NFKBIZ, NIN, NIPBL, NKTR, NNAT, NOTCH4, NOXRED1, NR4A3, NRBP1, NRIP1, NSD3, NSRP1, NUCB1, NXF1, OCIAD1, OGT, OS9, OSGEPL1, OTUD1, OTUD6B, OXCT1, PABPC1, PACS2, PAN2, PAN3, PANK3, PARD3, PATL1, PAXBP1, PCBP2, PCGF2, PCGF5, PCGF6, PCMTD1, PDE1A, PDE4B, PDE7B, PDHA1, PDIK1L, PDK2, PEBP4, PELP1, PFDN4, PFN1, PGAM2, PGM1, PHACTR2, PHC3, PHIP, PIK3CA, PIP4K2B, PKM, PKN1, PKNOX2, PLA2G4B, PLBD2, PLEC, PLEKHG3, PLEKHM2, PLEKHN1, PLEKHO2, PLN, PLOD1, PLOD2, PLPP7, PLTP, PMP22, PNISR, PNMT, PNN, POLR1A, POMGNT1, POPDC1, POPDC3, PPARGC1A, PPFIBP2, PPIG, PPM1G, PPP1R12A, PPP1R15A, PPP1R3A, PPP1R3B, PPP1R3C, PPP1R9B, PPP3CA, PPP4R3A, PPTC7, PRAF2, PRELP, PREP, PRKACA, PRKAR2A, PROB1, PROX1, PRPF3, PRPF39, PRPS1, PRR22, PRRX1, PSAP, PSIP1, PSMA3, PSMC1, PSMC6, PTAR1, PTCH2, PTDSS1, PTGR2, PTMS, PTPN4, PTS, PUS10, PWWP2A, PYGL, PYGM, QKI, R3HDM2, RAB11B, RAB1B, RABGGTB, RAD23A, RAD50, RALGAPA1, RALGAPA2, RALGDS, RAPGEF1, RASGEF1B, RBM12B, RBM25, RBM26, RBM38, RBM41, RBM5, RBMS3, RCHY1, REEP3, REPIN1, RETREG2, REV3L, RFX7, RHOBTB2, RHOC, RHOF, RHOG, RHOQ, RICTOR, RIF1, RIN3, RIPOR3, RMI1, RNASEK, RND3, RNF115, RNF125, RNF144B, RNF149, RNF7, RNPC3, RNPEPL1, ROCK2, RORA, RPL18A, RPL22, RPL23, RPS27L, RPS5, RPS6KA3, RPS6KB1, RRAD, RRAGA, RRP12, RSBN1, RSRC2, RSRP1, RTN2, RXRA, RXRG, RYBP, RYR1, SACM1L, SACS, SAFB2, SAMD1, SAMD11, SAMD4B, SAMD8, SAT1, SBNO1, SCAF11, SCAMP3, SCARB2, SCN4B, SCOC, SCP2, SEC61A2, SELENON, SELENOW, SELP, SEMA4D, SEPSECS, SERPINE1, SERPINF1, SERPING1, SERPINH1, SESN1, SF3B1, SF3B3, SGCA, SGK1, SH3RF2, SHANK3, SHISA5, SIM1, SIRT2, SLC12A2, SLC16A5, SLC20A1, SLC25A23, SLC25A36, SLC25A39, SLC25A44, SLC25A46, SLC2A3, SLC30A5, SLC30A9, SLC35A3, SLC37A4, SLC38A4, SLC39A10, SLC41A1, SLC43A2, SLC44A1, SLC4A10, SLC4A7, SLC60A2, SLC7A2, SLC9A5, SLCO5A1, SLK, SLTM, SMC3, SMC4, SMC5, SMC6, SMG1, SMIM10L1, SMIM20, SMTNL2, SMUG1, SMYD1, SNAP23, SNAPC5, SND1, SNRNP200, SNTA1, SNX13, SNX2, SNX4, SOD3, SP3, SPAG8, SPEG, SPPL2A, SPRY1, SREK1, SREK1IP1, SRF, SRL, SRM, SRP14, SRPRA, SRSF1, SRSF10, SRSF11, SRSF2, SRSF5, SRSF6, SSBP3, STAB1, STAG2, STARD9, STAT3, STIP1, STK40, STOML3, STRIP2, STRN4, STX17, STXBP3, SUB1, SUPT20H, SUPT3H, SVIP, SYCP2, SYMPK, SYNPO, SYNPO2, TADA1, TAF1, TAF13, TAF1D, TAF6, TAGLN2, TAOK1, TAPBP, TASOR, TBC1D12, TBC1D16, TBC1D23, TBKBP1, TBX18, TCEA3, TEAD1, TEAD4, TECR, TEF, TENT2, TESK1, TEX9, TFEB, TFPI, TFPI2, TGFBI, THAP2, THAP5, THBD, THBS1, THBS4, THOC2, THOC5, THRA, THUMPD1, THY1, TIA1, TIGD5, TIMM29, TIMM8B, TIMP1, TIMP2, TIPRL, TLN2, TM2D1, TMA16, TMED4, TMEM106B, TMEM161B, TMEM170B, TMEM182, TMEM263, TMEM33, TMEM38A, TMEM65, TMSB4X, TNFRSF1A, TNFRSF1B, TNIP1, TNPO3, TNRC6A, TOP2B, TPGS2, TPI1, TPP1, TPR, TRA2A, TRADD, TRAPPC1, TRAPPC9, TRDN, TRIAP1, TRIB1, TRIM23, TRIM59, TRIP11, TRIT1, TRMT10C, TRMT11, TRPC1, TRPM6, TRPM7, TRPV2, TSPAN13, TTBK2, TTC14, TTC31, TTLL3, TUBA1A, TUBA4A, TUBA8, TUBB, TUBB4B, TUBB6, TUBGCP2, TUT4, U2SURP, UACA, UAP1, UBA1, UBA52, UBALD1, UBAP2, UBE2D4, UBE2Q2, UBE2V2, UBN2, UBQLN4, UBTD1, UBXN7, ULK3, UQCRB, USO1, USP10, USP22, USP45, USP47, USP5, USP54, UTP23, UVSSA, VARS1, VAT1, VEGFA, VIM, VLDLR, VPS11, VPS26A, VPS26B, VPS4A, VPS51, WAPL, WDR1, WDR17, WDR62, WDR75, WDR97, WDTC1, WNK2, WSB1, XBP1, XIAP, XIRP1, XIRP2, XPA, XPO5, XPO7, XRRA1, YIPF4, YIPF7, YOD1, ZBED5, ZBTB1, ZBTB20, ZBTB35, ZBTB47, ZBTB6, ZC3H11A, ZC3H15, ZC3H6, ZCCHC8, ZDHHC17, ZDHHC2, ZDHHC3, ZER1, ZFC3H1, ZFX, ZFYVE16, ZMAT3, ZMIZ1, ZMIZ2, ZMYM1, ZNF10, ZNF146, ZNF197, ZNF24, ZNF280C, ZNF280D, ZNF292, ZNF331, ZNF354A, ZNF358, ZNF473, ZNF518A, ZNF527, ZNF558, ZNF572, ZNF605, ZNF674, ZNF76, ZNF770, ZRANB2, ZYX, ZZEF1
